Source: Rummagene, which extracts columns of genes from supplementary tables. Genes are given as human symbols even where the study used another organism, and not in the table's order.

Genes (5): DLAT, GAPDH, HSPA1A, LIAS, UBE2D4
Column: v1.xml-TABLE_1-Gene

Paper: PMC13573629
